Source: Rummagene, which extracts columns of genes from supplementary tables. Genes are given as human symbols even where the study used another organism, and not in the table's order.

Genes (112): IL10 GNG8 IL1RAP EGFR ADRB2 TNFRSF1A INS TAB3 GNGT2 GNGT1 PRKCA RIPK1 EP300 TAB1 TRAF6 LPAR2 SOCS1 GNG13 PRKG2 GNG3 MAP3K7 CACNA1D DRD2 TAB2 TRAF1 HTR2A CACNA1C STAT4 PDE4D CD40 JAK1 CYLD GNAI2 TNFSF14 GNG12 GAPDH TRAF3 IL2 BIRC2 RELA PLCB1 GNA11 PRKG1 CAMK2B GNB2 PTPN11 PRKACG GNAI1 IKBKB GHRL JAK2 CACNA1F GNB4 GNG2 TRAF2 GNG10 PRKACB KCNMA1 GNA15 FADD TNFAIP3 IKBKG CAMK2D ERBB2 TNF NOS3 GNG5 IRF1 NFKB1 IL12B SRC IFNB1 IL23R LTBR LTA GRB2 PRKACA CALML4 NFKBIA STAT3 TRAF5 CHUK NOS1 MYD88 GNG11 CALML3 GNG4 TYK2 GNB3 GNG7 CALM1 CREBBP IRAK1 GNB1 TLR4 BIRC3 PDGFB CACNA1S CALML6 GNA14 GNB5 TRADD PPARA IL6R IL2RA STAT1 GNAQ OXTR JAK3 PTPN2 TNFRSF14 CAMK2A
Column: mmc5.xlsx-Table_S4-Unnamed_1; mmc6.xlsx-Table_S5-Table_S5_Crosstalk_network_functional_modules_related_to_Figure_6; mmc7.xlsx-Table_S6-Table_S6_Crosstalk-based_prioritisation_map_related_to_Figure_7

Genes (6): GNGT1 GNAQ GNB5 DRD2 HTR2A GNAI2
Column: mmc8.pdf-11-MK2A

Paper: PMC11046034
